Paper: PMC7672910
Source: Rummagene, which extracts columns of genes from supplementary tables. Genes are given as human symbols even where the study used another organism, and not in the table's order.

Column: 12920_2020_820_MOESM2_ESM.xlsx-S8_DCIS_Mutations-Unnamed_12
Caption: library and enhance the resulting complexity and usable sequence coverage (Fig. 1a, Additional file **2**)  Additional file 2: Supplementary figures
Genes (321): AADACL4 ACTL8 ADSS1 AGGF1 AKT1 ALDH3B2 ALPK3 AMOTL2 ANK1 ANKRD62 ANKUB1 APAF1 APLNR APOBEC3H APPL2 ARHGAP5 ARHGEF17 ARHGEF33 ARHGEF4 ARID3A ASB2 ASH1L ATG16L2 ATN1 ATP6V1B2 ATXN2L ATXN7 B3GLCT BLK BLTP3B BUB1 C12orf43 C20orf173 CACNA1D CALHM5 CANT1 CAPN7 CARNS1 CASKIN2 CASZ1 CATSPERD CBFB CBX8 CCAR1 CCT7 CDH23 CFAP20DC CFAP410 CHAD CHPF CLIP4 CLMN CLSTN2 CNTN1 COL17A1 COL20A1 COL6A2 COL6A5 CPAMD8 CSN2 CSPG4 CUBN CYP26A1 CYP26B1 CYP27B1 CYP2A7 CYP2E1 DDC DDX17 DHCR7 DHX36 DIS3L2 DLEC1 DMD DNAAF3 DNAH12 DNAH17 DNAH5 DNAI7 DNMT1 DRD1 EGF EMILIN2 EPB41 ERBB3 ERP29 ESYT3 ETV6 F11 F8 FAT2 FBN1 FCGBP FGF20 FLAD1 FLT3 FRY FSTL4 GATA3 GBP6 GCDH GLI1 GLS GPATCH2 GPD1 GPR83 GRHPR GRTP1 GTF3C5 HAP1 HASPIN HCN4 HDAC1 HECW1 HK1 HMCN1 HNF1A HNRNPAB HNRNPUL1 HOOK2 HTT IDH2 IGHMBP2 IGSF10 ITGA5 ITGAM JAG2 KANK1 KIF1B KIF5A KIF6 KLHL36 KRT15 KRT24 LAMB1 LAMB2 LAMP2 LENG8 LGI2 LIFR LIG3 LMNA LOXHD1 LRIT2 MAB21L3 MAGEB17 MAGEB6 MAML2 MAP1B MAP2 MCM2 METTL13 MPHOSPH10 MRPL15 MRPL4 MRPS35 MRTFA MSLN MTF1 MUC16 MUC4 MYBBP1A MYH7 MYL6B MYO7B NADSYN1 NEB NEIL3 NEK5 NELL1 NIPAL2 NKX2-5 NLRC4 NOSTRIN NPHP4 NPTN NR2C2 NT5C3A NT5E NTNG1 NUP98 NXPH4 NYNRIN OR1L3 OR4N5 OR9G4 OSBPL3 OXNAD1 PABPC5 PACSIN1 PAFAH2 PAM PAMR1 PARK7 PCDHB1 PCDHGB6 PDE4DIP PDZD8 PECR PHLPP1 PICALM PIEZO1 PIEZO2 PIGT PILRB PLXNA3 PNLIP POLA2 POMGNT1 PPL PPRC1 PRDM6 PRSS56 PSG6 PTGER1 PXDNL RAC1 RBM33 RBP5 RESF1 RGS20 RHO RNF111 RNF121 ROM1 RORB RUSC2 RYR2 SALL1 SAMD7 SBF2 SBNO2 SCAP SCARF1 SCN10A SCN1B SCUBE1 SEMA3A SEMA3C SEMA4B SERINC3 SHANK3 SHC2 SI SIGLEC1 SLC25A33 SLC34A2 SLC4A10 SMARCA1 SNAPIN SNORC SORCS3 SPATA2 SPATC1L STRIP1 STXBP5L SUCO SUOX SV2A SYNE3 SYT1 SYTL2 TAB3 TACC3 TAF1L TARS3 TCF20 TFRC TGIF2LX THBS4 THNSL1 TJP1 TLN2 TMC4 TMEM150A TMEM200C TMEM202 TMEM215 TMPRSS15 TMPRSS9 TOMM34 TOP3B TP53TG5 TPH2 TRIM55 TRPM2 TSC1 TSPEAR TSR1 TTBK1 TTI1 TTN UBQLN1 UBQLN4 UBR4 UBTF UNC13D USP11 VAPA VEGFB VPS13D VPS33B VWA5B1 WDCP WDFY4 WWOX XPC ZBED6 ZBTB21 ZDHHC19 ZFC3H1 ZFYVE26 ZNF333 ZNF469 ZNF500 ZNF578 ZNF764 ZNF787 ZNF800 ZNF813 ZSCAN21
